Paper: PMC8504938
Source: Rummagene, which extracts columns of genes from supplementary tables. Genes are given as human symbols even where the study used another organism, and not in the table's order.

Column: jir-14-5149.nxml--Variable
Genes (6): IL10 IL17A IL2 IL22 IL27 IL9
